Gene lists read by software from the paper's tables and supplementary files (Rummagene). Names were converted to human gene symbols, whatever the organism studied; row order is not kept.

Genes (9): B3GALNT1, LRRFIP2, ACTB, FUT3, FUT2, TRAF6, ST3GAL3, GAPDH, IL6
Column: ppat.1010584.s016.docx-0-Gene_name
Caption: set as the internal controls. All primers for the qRT-PCR assays are listed in **S4 Table**  Real-time PCR primers and sequences.(DOCX)  Click here for additional data file

Genes (13): VMAC, NDUFA11, NRTN, RANBP3, PRR22, CATSPERD, CAPS, SLC30A10, DUS3L, RFX2, FUT3, CHIC1, EPRS1
Column: ppat.1010584.s022.docx-0-Target_gene_name
Caption: an uncharacterized lncRNA, termed FUT3-AS1 (TCONS_00183659), based on the analysis of cis target prediction (**S10 Table**)  Predicted targets of three common lncRNAs in Meishan and Sutai piglets.(DOCX)  Click here for additional data file

Genes (15): DSG1, KRT2, DSP, KRT13, GAPDH, KRT5, KRT3, KRT1, KRT75, KRT14, KRT10, PKP1, ANXA2, FLG2, RPS27A
Column: ppat.1010584.s023.docx-0-Name
Caption: excised and subjected to mass spectrometry (Fig 3C). Mass spectrometry identified 19 FUT3-AS1-associated proteins (**S11 Table**)  Identification of FUT3-AS1-associated proteins using RNA pull down and mass spectrometry.K represents E. coli F18-resistant piglets; M represents E. coli F18-sensitive piglets.(DOCX)  Click here for additional data file

Paper: PMC9191744
